Gene lists read by software from the paper's tables and supplementary files (Rummagene). Names were converted to human gene symbols, whatever the organism studied; row order is not kept.

Genes (89): ATM, MLH1, NSD1, BRCA1, DNMT3A, LATS1, FBXW7, GPS2, GATA3, B2M, PPP2R1A, CCND1, CTNNB1, SPOP, ATR, FGFR2, PIK3CA, AFDN, SETD2, FOXA1, KMT2D, CHD4, ZFP36L1, ERBB3, PHF6, CDH1, KRAS, CDKN1B, MAP3K1, NF1, CHEK2, NRAS, TET2, BAP1, TAF1, USP9X, RASA1, SF3B1, CASP8, ESR1, PBRM1, ARID1A, RPL22, MED12, FOXP1, ZFHX3, PTEN, HRAS, STK11, EGFR, ERBB2, NOTCH1, KDM6A, APC, CTCF, AXIN1, CIC, TP53, ARID5B, BRAF, MEN1, GNAS, NCOR1, MSH2, NOTCH2, STAG2, SMARCA4, BRCA2, CDKN2A, ASXL1, MAP2K4, BCOR, AKT1, RUNX1, TBL1XR1, PMS2, SMAD4, RNF43, RB1, NIPBL, TBX3, EP300, KMT2C, ATRX, PIK3R1, RHOA, NF2, CBFB, CREBBP
Column: v1.xml-Table_2-Gene

Paper: PMC6938562
